Paper: PMC6458719
Gene lists read by software from the paper's tables and supplementary files (Rummagene). Names were converted to human gene symbols, whatever the organism studied; row order is not kept.

Column: 12870_2019_1738_MOESM7_ESM.xlsx-Add_File_5_GO_Clusters-Unnamed_1
Caption: C3 with strong signatures, thus supporting the cluster analysis (Fig. 3c, d, Additional file **7**)  Best enriched biological process (BP) GO terms for the 24 clusters. The best BP GO term was extracted with its FDR from each SEA analysis. (XLSX 11 kb)
Genes (13): PLAC8, C12orf57, SUPT20H, C6, NUCLEOLIN, C4A, TBL1XR1, C2, C9, C7, BBS9, C3, C5
